Paper: PMC6054874
Source: Rummagene, which extracts columns of genes from supplementary tables. Genes are given as human symbols even where the study used another organism, and not in the table's order.

Column: emss-75458.nxml--Unnamed_10
Caption: the human RNAseq data, with the same fold direction between EBNA1 present or absent (**Table 1**)  Genes deregulated by EBNA1 in common to mouse and human samples. Top panel: genes showing the same direction of deregulation in the presence (red in heat map) or absence (blue in heat map) of EBNA1 are listed, giving the fold change, mouse and human gene symbols and Entrez IDEntrezMKI67BLVRBZFP36L2RSAD2SLC25A37760ICAM4LMNAKIF15MGST3XPO7EHBP1L151631OGTRBM39TTC14NIPBLCLASP280012FOXP1
Genes (17): RBM39, KIF15, MGST3, TTC14, LMNA, EHBP1L1, RSAD2, SLC25A37, NIPBL, FOXP1, CLASP2, XPO7, ZFP36L2, ICAM4, OGT, BLVRB, MKI67
